Paper: PMC10343798
Gene lists read by software from the paper's tables and supplementary files (Rummagene). Names were converted to human gene symbols, whatever the organism studied; row order is not kept.

Column: molecules-28-04900.pdf-1-Common_Name
Genes (52): JAK2 ALPL MMP14 CXCR2 KCNH2 MMP13 BCL2 EGFR TOP2A TYR MMP9 CYP19A1 CA9 SERPINE1 HSD17B3 CA2 CDC25A MMP7 EP300 ANPEP TLR9 VDR STAT3 AR HDAC1 HSD11B1 HPGD ADAM17 NFE2L2 RARA AGTR1 ESR2 MAPK1 RAF1 JAK1 TNF RARB ALOX5 GSK3B AKT1 AURKA MAPK14 RPS6KB1 ESR1 CSF1R PPARA DPP4 MMP3 SPHK1 BRAF PTGS1 PTGS2

Column: molecules-28-04900.pdf-2-CXCR2
Genes (12): AGTR1 KCNH2 CSF1R CA2 HPGD ANPEP ADAM17 TYR DPP4 MMP3 HSD11B1 SPHK1
